Paper: PMC7664935
Gene lists read by software from the paper's tables and supplementary files (Rummagene). Names were converted to human gene symbols, whatever the organism studied; row order is not kept.

Column: molecules-25-05216.nxml--Gene_Name
Caption: mass fingerprinting (PMF) (Figure 5B (also see Figure S1 for a high-resolution image) and **Table 1**  List of identified proteins in isolated EVs by peptide mass fingerprinting (PMF) analysisFGG482778.63527598.3384ACTB1079814219910977136108170LCP1YWHAZ89YWHAEPA2G4KRT9PSMA5GDI2HSP90AB1ANXA5GSTM4LDHBACTG1PDIA36.78APOECCT5CCT8VCPAPOA4
Genes (20): ACTB, ACTG1, ANXA5, APOA4, APOE, CCT5, CCT8, FGG, GDI2, GSTM4, HSP90AB1, KRT9, LCP1, LDHB, PA2G4, PDIA3, PSMA5, VCP, YWHAE, YWHAZ
